Gene lists read by software from the paper's tables and supplementary files (Rummagene). Names were converted to human gene symbols, whatever the organism studied; row order is not kept.

Genes (17): IL12B ISG15 MX1 CXCL8 EIF2AK2 MT1A IFIT3 RSAD2 IDO1 TRIB3 IFI44L IFI44 IL6 IFIT1 IFIT2 MX2 IL23A
Column: kvir-11-01-1726561.nxml--Unnamed_0
Caption: Top upstream regulators activated in hMDMs after infection with mycobacteria with respect to 19 potential DEGsIFNL1TLR3IFN-βTLR9TLR7

Paper: PMC7051142
